Paper: PMC7065998
Source: Rummagene, which extracts columns of genes from supplementary tables. Genes are given as human symbols even where the study used another organism, and not in the table's order.

Column: jcav11p2656.nxml--Gene_name
Caption: According to GEO datasets, **1**  The detailed information of hub proteins in breast cancerTNKSCCND2ITGA8METLAMA1IGF1JUNITGA1RASD1RHOU
Genes (10): CCND2, IGF1, ITGA1, ITGA8, JUN, LAMA1, MET, RASD1, RHOU, TNKS
